Gene lists read by software from the paper's tables and supplementary files (Rummagene). Names were converted to human gene symbols, whatever the organism studied; row order is not kept.

Genes (19): AUTS2 CTNNB1 DDX3X EHMT1 FRMPD4 KAT6A KCNQ2 KMT2D MEF2C NKX2-1 PIK3R1 PNPT1 SCN2A SLC52A2 SLC6A1 SLC9A6 SYNGAP1 VPS13B VPS13D
Column: ijerph-15-01746.nxml--Candidate_Gene_Acronym_OMIM_Number

Paper: PMC6121381
